Paper: PMC9293480
Source: Rummagene, which extracts columns of genes from supplementary tables. Genes are given as human symbols even where the study used another organism, and not in the table's order.

Column: EJI-52-161.nxml--Antigen
Caption: of the cellular distribution of each protein product of the respective candidate genes (Table **2**)  Reagents used for immunofluorescence staining of candidate genesFAM65BNHSASAP3PLSCR1VAMP1LMO2ACKR1RAB8B
Genes (8): PLSCR1, VAMP1, RAB8B, LMO2, ASAP3, NHS, RIPOR2, ACKR1
